Source: Rummagene, which extracts columns of genes from supplementary tables. Genes are given as human symbols even where the study used another organism, and not in the table's order.

Genes (5): CD163, CD34, CD68, FOXP3, IL17A
Column: EJH-110-313-s001.docx-0-Primary_antibody
Caption: used as positive controls. Detailed information on the primary antibodies is provided in Table **S1**  DATA S1. Supporting Information  Click here for additional data file

Paper: PMC10108308
